Source: Rummagene, which extracts columns of genes from supplementary tables. Genes are given as human symbols even where the study used another organism, and not in the table's order.

Genes (159): CHRDL1 ARHGAP6 BCOR RGN STARD8 OPHN1 SRPX HMGN5 RAB9B MID1 ADGRG2 GABRE GPR143 GK DMD FANCB TEX11 KIF4A ZNF81 TRMT2B PRKX NLGN3 IGSF1 GPC3 DYNLT3 KCNE5 TFDP3 ZNF711 USP26 RPS6KA3 FRMD7 BMP15 STAG2 APOOL POF1B PHF8 ARSF DIAPH2 F9 AR RTL4 IQSEC2 ZNF280C WDR44 MAMLD1 FRMPD4 ATP2B3 CTPS2 KLHL13 AMMECR1 RBM41 EDA SPANXN1 OPN1LW PAGE1 NLGN4X XIAP MED14 REPS2 CASK PLS3 ATP1B4 HUWE1 LHFPL1 KIAA1210 ARSD FAM9C PASD1 GDPD2 SH2D1A PJA1 STK26 SOX3 GLRA2 KRABD4 GPC4 PAK3 HTR2C SHROOM2 TENT5D MAP7D2 COL4A6 USP9X LANCL3 FUNDC1 PPEF1 HPRT1 FGF13 STS PRPS2 OFD1 SLC16A2 IL1RAPL2 CNKSR2 AMOT SYTL5 KLHL4 XK NHS TMEM164 DUSP9 ZDHHC9 TENM1 NR0B1 GUCY2F RAB33A ACOT9 PABIR3 AIFM1 GPR173 VBP1 MAGEE2 SAT1 MID2 ITM2A TMLHE CFAP47 ANOS1 MAGEC3 CLCN4 CHIC1 SYTL4 FTHL17 PTCHD1 RPS6KA6 NHSL2 PCDH11X ACSL4 DACH2 CRIPTO3 KDM6A TRPC5 PHEX GPM6B SCML2 NXT2 ATP11C AFF2 MSN TCEAL5 CHM RAB9A SMIM10L2A COL4A5 MXRA5 GABRA3 XAGE3 GSPT2 NYX CD99L2 TBC1D25 PLAC1 EFHC2 GRIA3 TMEM35A IL1RAPL1 SHROOM4 NRK FATE1
Column: Table1.XLSX-99th-Supplementary_File_1_List_of_genes_found_under_putative_positive_selection_in_all_populations_in_99th_percentile
Caption: Click here for additional data file

Genes (63): AMMECR1 FRMPD4 PABIR3 CHRDL1 CASK MAOB TENT5D SH3BGRL COL4A5 IL1RAPL2 MAGEC3 SH2D1A ARSF HUWE1 ADGRG2 HMGN5 SHROOM4 KIF4A RTL4 MAMLD1 PCDH11X STAG2 CFAP47 FGF13 GPC3 REPS2 ATP11C EDA TENM1 SOX3 NHS FTHL17 F9 TRMT2B ATP1B4 RGN STS GRIA3 EFHC2 NRK ARHGAP6 PLS3 TFDP3 TMEM164 CTPS2 ARSH GDPD2 TRPC5 ACSL4 XAGE3 PLAC1 GABRA3 GUCY2F KDM6A MSN HTR2C DMD ZNF674 MID1 BMP15 MID2 DIAPH2 ZNF280C
Column: Table1.XLSX-99_9th-Supplementary_File_1_List_of_genes_found_under_putative_positive_selection_in_all_populations_in_99_9th_percentile
Caption: Click here for additional data file

Paper: PMC8502928
